Paper: PMC11734966
Source: Rummagene, which extracts columns of genes from supplementary tables. Genes are given as human symbols even where the study used another organism, and not in the table's order.

Column: v1.xml-Extended_Data_Table_2-Target_Gene
Genes (5): SLC39A9 B3GALT6 EMP1 XYLT2 B3GAT3
